Gene lists read by software from the paper's tables and supplementary files (Rummagene). Names were converted to human gene symbols, whatever the organism studied; row order is not kept.

Genes (14): ARNT BCHE FLT1 FLT4 INSIG1 KDR LPL PLAT RARB SIRT1 SREBF1 VLDLR VNN1 VWF
Column: 1753-6561-5-S9-S82.nxml--Gene
Caption: Phenotypic variance explained by each gene is presented in Table **3**  Percentage of phenotypic variance explained by causal genes of Q1 and Q2 in the eight simulated pedigreesQ1ARNTELAVL4*FLT1FLT4HIF1A*HIF3A*KDRVEGFA*VEGFC*Q2BCHEGCKR*INSIG1LPLPDGFD*PLATRARBSIRT1SREBF1VLDLRVNN1VNN3VWF

Paper: PMC3287923
